Paper: PMC10641680
Gene lists read by software from the paper's tables and supplementary files (Rummagene). Names were converted to human gene symbols, whatever the organism studied; row order is not kept.

Column: DataSheet_4.csv--x
Caption: Click here for additional data file
Genes (139): LCP2 PECAM1 SLC4A8 MMP12 NUSAP1 FGFR1 ALPK2 PLXNC1 ARHGAP6 MICU3 EPB41L2 RUNX2 CALD1 FAP MEST MMP13 PLEKHO1 G0S2 FERMT2 TBXAS1 PDGFC TENM3 GAS7 PRR11 ZEB1 LPIN2 PLCL2 OSMR COL12A1 FN1 FGF14 RAD51AP1 TNFAIP6 FMNL3 CENPE DAB2 BRCA2 IRF8 FGR MYO1F CPED1 LOXL2 INHBA CEP112 HEPH FBLN5 DPP4 PRC1 ITGBL1 ZEB2 ARHGAP11A PREX1 EDNRA CPQ STX2 PRR16 CHSY3 CENPF MEGF10 NPR2 DDR2 JAK3 COL27A1 TPX2 F10 HLA-DPA1 LCP1 CHEK1 AHRR DLC1 HMMR MSN KIF11 CCDC170 ARSJ FLT1 MMP19 RASSF2 TMEM119 TRIM59 LOXL3 ITIH5 FGF2 PNLIPRP3 ICAM1 PCDHB7 SRGN KRT75 MAP1B SPOCD1 WDHD1 SLIT3 HLA-DRA GRIA3 CDKN3 RRM2 DRP2 PTPN22 VCAN FBN1 ANPEP PDGFRA STIL SACS BICC1 SVEP1 HAS2 DZIP1L GBP2 PRTG HDAC9 SEMA3A BRCA1 C1QTNF1 HAVCR2 IFITM1 TAGLN PMP22 LHFPL2 ABCC4 CACNA1C KIF14 TOP2A SLC8A1 CACHD1 IGFBP5 CD38 SYT11 ERG LSAMP LRRC15 PLEKHA4 FLNC ARHGAP31 KIF18A STEAP4 ADAMTS2 PARPBP RARRES1

Column: DataSheet_7.csv--Symbol
Caption: Click here for additional data file
Genes (12): PNLIPRP3 FERMT2 WDHD1 EPB41L2 IFITM1 MSN IGFBP5 LPIN2 MAP1B PTPN22 CEP112 SRGN

Column: DataSheet_6.csv--lasso_feature
Caption: Click here for additional data file
Genes (20): CEP112 CHSY3 PNLIPRP3 MSN PTPN22 F10 LPIN2 IFITM1 WDHD1 MAP1B EDNRA IGFBP5 RAD51AP1 KIF11 STEAP4 EPB41L2 DRP2 SRGN JAK3 FERMT2

Column: DataSheet_5.csv--Unnamed_0
Caption: Click here for additional data file
Genes (137): IFITM1 LOXL2 ZEB1 FN1 PNLIPRP3 OSMR MEGF10 MMP13 PTPN22 TENM3 STEAP4 ARHGAP31 KIF11 FGF2 RAD51AP1 PCDHB7 G0S2 FLT1 DZIP1L PMP22 CHEK1 SPOCD1 PDGFC ALPK2 AHRR SACS TPX2 CACNA1C SYT11 CENPF F10 NUSAP1 CACHD1 TAGLN DRP2 KIF14 CD38 HAS2 TOP2A ANPEP SVEP1 LRRC15 LOXL3 NPR2 STX2 LCP2 HAVCR2 CCDC170 IGFBP5 C1QTNF1 PLCL2 BICC1 DAB2 PREX1 SLIT3 PRR11 BRCA2 ARHGAP11A VCAN MMP12 PECAM1 KIF18A PDGFRA FBN1 RARRES1 SRGN SEMA3A LHFPL2 PLEKHO1 MSN PRR16 STIL ICAM1 TRIM59 DPP4 GRIA3 ITIH5 CALD1 PLEKHA4 LPIN2 MICU3 EDNRA PLXNC1 PRC1 COL12A1 HEPH GAS7 HDAC9 RASSF2 RRM2 FAP FBLN5 RUNX2 CDKN3 COL27A1 EPB41L2 DDR2 ITGBL1 FGFR1 FMNL3 JAK3 MMP19 ARHGAP6 MYO1F KRT75 CEP112 INHBA ABCC4 ARSJ PARPBP ERG DLC1 SLC4A8 CENPE FGR PRTG MAP1B TNFAIP6 IRF8 SLC8A1 FGF14 LCP1 GBP2 LSAMP ADAMTS2 CPED1 CHSY3 TMEM119 MEST HMMR CPQ BRCA1 WDHD1 FERMT2 ZEB2 TBXAS1 FLNC
